Paper: PMC12618253
Gene lists read by software from the paper's tables and supplementary files (Rummagene). Names were converted to human gene symbols, whatever the organism studied; row order is not kept.

Column: 41591_2025_3891_MOESM3_ESM.xlsx-Table_S12-Unnamed_6
Genes (67): TSPAN14, ANKH, TSPOAP1, TMEM106B, SIGLEC11, EPDR1, RASGEF1C, ANK3, DOC2A, EED, SORT1, ABI3, CD2AP, SPDYE3, PLEKHA1, SCIMP, MME, FERMT2, SPI1, UMAD1, BIN1, GRN, CASS4, SNX1, SORL1, APP, USP6NL, TNIP1, MYO15A, RBCK1, MAF, CTSB, LILRB2, ADAMTS1, CR1, SPPL2A, RHOH, SLC2A4RG, BLNK, ACE, SLC24A4, EPHA1, CTSH, COX7C, CLNK, CLU, ADAM17, NCK2, MINDY2, MS4A4A, BCKDK, SEC61G, INPP5D, APH1B, PTK2B, UNC5CL, IL34, WNT3, HS3ST5, PRKD3, PLCG2, ICA1, TREM2, TREML2, ABCA1, TPCN1, FOXF1

Column: 41591_2025_3891_MOESM3_ESM.xlsx-Table_S25-Unnamed_3
Genes (74): FADS2, SCD, GGT1, DPEP1, CYC1, BHMT2, PEMT, DPYS, ALDH2, AGMAT, CYP2C8, CDO1, SLC6A12, CYP4F11, AOC1, CYP2A6, SLC5A11, AGA, ABCG8, ABCC4, ARSA, AMDHD1, PAOX, SLC22A5, REV3L, SLC22A4, FAAH, ASRGL1, MCCC1, SERPINA6, ASS1, ACADS, PHGDH, ALPL, MCM6, KYAT1, TYMP, GOT2, ATP13A1, SPHK1, GSTT2B, CYP3A7, PCMT1, FADS1, NAALAD2, GLDC, UMPS, GATM, AGPAT1, ACADM, UPP1, DDAH1, SLC16A9, ARG1, GSTP1, PTRH1, SULT2A1, ACY3, CPS1, OPLAH, FOLH1, D2HGDH, NAT8, LDHA, UGT1A1, GADL1, TDO2, MGAM2, HAL, COMT, SRD5A1, TKT, FDX1, CDA
